Paper: PMC6971947
Gene lists read by software from the paper's tables and supplementary files (Rummagene). Names were converted to human gene symbols, whatever the organism studied; row order is not kept.

Column: 12885_2020_6529_MOESM3_ESM.xlsx-1_350_Gene_List-GENE_NAME
Caption: ERα+/PR+ MCF7 BCa cell line, IL-1β-treated AR+ LNCaP PCa cell line, vehicle control-treated ERα−/PR− MDA-MB-2**3**  Additional file 3: Table S1. Gene expression and ontology data. The “Table Legend” tab is a description of each worksheet tab. Each worksheet tab contains the gene expression data, IPA analysis, or GOrilla analysis described in the paper
Genes (345): ABCC3, ACKR3, ADGRF1, ADM, AHR, AKR1C3, ALPK1, AMIGO2, AMPD3, APOL6, ARHGAP31, ARHGAP42, ARHGEF26, ARHGEF3, ARHGEF39, ARL6IP1, ARSG, ASPH, ASPHD2, ATAD2, ATP10D, AUNIP, B2M, B3GNT9, BCL11B, BLM, BRCA1, BRCA2, BRIP1, BST2, BTC, BTN2A2, BTN3A2, C1R, C2, C3, CACNG4, CAPN2, CARD6, CASP10, CASP4, CASP8, CCDC171, CCDC69, CCL20, CD44, CD59, CD63, CD68, CDC25A, CDC45, CDCA7, CDK2, CDT1, CENPA, CENPH, CENPN, CHN2, CKAP2, CLSPN, CNTNAP2, COL27A1, CPEB3, CSF1, CSTB, CTSA, CTSV, CXCL2, CXCL8, CYRIA, DBF4, DBP, DCLRE1B, DDX60, DDX60L, DEPP1, DNAAF11, DNAH11, DOCK4, DRAM2, DSCC1, DUSP5, DUSP6, DYRK3, E2F2, E2F8, EME1, EPHA3, EPHA6, ERAP1, ERAP2, ESCO2, ESPL1, ETS2, ETV4, EXO1, FAM114A1, FAM167A, FAM184A, FAM234B, FANCD2, FANCI, FBN1, FBXO32, FBXO5, FCMR, FEN1, FKBP5, FMN1, FN1, FNBP1, FOSL2, FSBP, FSIP2, FTH1, FUT1, GAD1, GBP3, GBP4, GEM, GFPT2, GGCT, GINS1, GINS2, GJA1, GJB2, GLS2, GMPR, GSAP, GSDME, HAUS4, HDAC9, HELLS, HFE, HIRIP3, HJURP, HKDC1, HLA-A, HLA-B, HLA-E, HLTF, HMGB2, HMGN5, HMMR, HNMT, HOXB3, HRH1, HTATIP2, ICAM1, IER3, IFI35, IFI44, IFIT1, IFIT2, IFIT3, IFIT5, IFITM1, IFITM3, IFNGR2, IGFBP2, IKBKB, IKBKE, IL10RB, IL15RA, IL32, IQSEC2, IRAK2, IRF1, KIF20A, KIF22, KLHL5, KNL1, KRT7, LAMB3, LAMC2, LCN2, LDLR, LHFPL2, LIF, LIPG, LMNB1, LONRF3, LOX, LPIN2, LY96, LYST, MAFF, MAP6, MARCHF3, MBNL2, MCM10, MCM2, MCM4, MCM6, MCM7, MEIS1, MIS18A, MMP1, MMP16, MOB3C, MX2, MYBL2, MYPN, NAB1, NAV2, NCEH1, NCF2, NEU1, NFKBIE, NKAIN1, NMI, NT5C2, NT5M, OAS2, OASL, OPTN, ORC6, OSMR, OXCT1, PARM1, PARP2, PCLAF, PCNA, PECR, PIK3C2B, PIK3R1, PIP5KL1, PKMYT1, PLAT, PLAUR, PLCB4, PLEKHH1, PLK1, PLSCR4, POLA1, POLQ, PRC1, PRIM1, PRKCD, PRR15L, PSIP1, PSMB8, PTGES, PTGS2, PTP4A2, PTPRH, QSOX1, RAD51, RAD54B, RFC3, RFC5, RGCC, RIGI, RIMS4, RMI2, RNF24, RRBP1, RRM2, RSAD2, SACK1A, SAMD9, SAMD9L, SAPCD2, SDC2, SDR16C5, SERPINA1, SERPINB8, SFXN2, SGK1, SGMS1, SGO1, SH3PXD2A, SH3TC2, SHFL, SIRAL1, SLC16A14, SLC22A4, SLC24A3, SLC25A30, SLC4A4, SLCO4A1, SLFN5, SNPH, SNTB1, SNX10, SOX9, SP100, SPART, SPC24, SPC25, SPIN4, SPNS2, SPRY4, SQSTM1, ST6GAL1, STAT2, STC1, STX11, SWAP70, TAP1, TAPBP, TCN1, THSD4, TICRR, TIFA, TLR2, TLR6, TMEM156, TMEM165, TMEM51, TMEM97, TMPO, TMT1A, TNFAIP2, TNFAIP3, TNFRSF21, TNIP1, TPCN1, TPP1, TRIM34, TRIM38, TRIM47, TRIM6-TRIM34, TRIP13, TSC22D3, TSPAN3, TXNRD1, UBE2L6, UHRF1, ULBP1, UNG, VNN1, WDR76, XAF1, ZBTB10, ZC3H12C, ZDHHC1, ZEB1, ZIC5, ZNF367, ZNF503, ZNF695, ZNF827, ZWILCH, ZWINT

Column: 12885_2020_6529_MOESM3_ESM.xlsx-3_GSE74391-Gene_symbol
Genes (1480): AASDHPPT, ABCA12, ABCA4, ABCA5, ABCD1, ABCG2, ABHD12, ABHD2, ABI2, ABLIM1, ABRACL, ABRAXAS1, ABTB3, ACACB, ACOT13, ACOX2, ACOXL, ACSL1, ACSL3, ACVR1C, ADA, ADAMTS1, ADAMTS15, ADCY7, ADCY9, ADGRE1, ADGRG1, ADGRG6, ADGRL2, ADM, ADORA1, ADPRM, AFAP1L2, AFG2B, AGBL5, AGGF1, AGO1, AGPAT5, AGRN, AGTRAP, AHCY, AHNAK, AHR, AKNA, AKR1C1, AKR1C3, AKR7A2, ALDH1L2, ALG1, ALKBH7, ALMS1, ALPG, AMBP, AMFR, AMIGO2, AMOTL1, ANAPC7, ANG, ANK3, ANKRD50, ANLN, ANP32A, ANTKMT, ANTXR1, ANTXR2, ANXA3, ANXA6, AOPEP, AP1S1, AP5M1, APEX1, APOBEC3B, APOOL, APPL1, APTX, AQP3, ARC, AREG, ARHGAP11A, ARHGAP24, ARHGAP29, ARHGAP36, ARHGEF12, ARHGEF28, ARL3, ARL5B, ARMC10, ARMCX1, ARMCX2, ARMCX5, ARNT2, ARRDC4, ASAP1, ASCL2, ASNS, ASS1, ASTN2, ATF1, ATG16L2, ATG5, ATP5IF1, ATP6V0A4, ATP6V1C1, ATP8A2, ATPAF2, ATXN3, AUH, AUTS2, AVEN, B3GALT5, B9D1, BACE1, BAG1, BAG2, BAG4, BAG5, BAX, BBOF1, BCAS1, BCAT1, BCCIP, BCL2, BCL9L, BCOR, BECN1, BEND3, BFSP2, BICRAL, BLNK, BLTP3A, BLVRA, BMPER, BMPR1B, BNIP2, BOD1, BOD1L1, BOK, BOLA1, BRDT, BRI3, BRINP3, BST2, BTD, BYSL, C12orf57, C12orf60, C15orf61, C16orf46, C1GALT1, C1QBP, C1orf226, C1orf50, C3orf70, C5, C5orf24, C8orf33, C8orf82, CA8, CAAP1, CAB39L, CABLES1, CACNA1H, CACNB4, CALHM2, CAMK1, CAMK2B, CAMK2D, CAMK2N1, CAMLG, CAP2, CAPN1, CAPN5, CASP3, CBFA2T3, CBX6, CC2D1A, CC2D2A, CCDC110, CCDC13, CCDC51, CCDC61, CCDC77, CCDC88C, CCN5, CCNB1, CCNB1IP1, CCNDBP1, CCNG1, CCT5, CDC16, CDC25C, CDC37L1, CDC40, CDH18, CDK12, CDK19, CDK6, CDK7, CDK8, CDKL5, CDKN1A, CDO1, CDON, CDT1, CDV3, CDYL, CEACAM6, CEBPB, CEBPG, CELSR2, CENATAC, CENPW, CEP120, CEP152, CEP170B, CEP350, CEP41, CEP57, CETN3, CFAP418, CFDP1, CHAC1, CHCHD3, CHFR, CHMP2B, CHPF, CHPT1, CHST7, CILK1, CISH, CLCN3, CLDN1, CLDN7, CLEC2D, CLEC7A, CLIC4, CLMN, CLNS1A, CLSTN1, CLTA, CLTCL1, CLU, CMSS1, CNIH1, CNNM1, CNOT8, COA1, COL27A1, COMT, COPRS, COPS2, COPS9, COPZ2, COQ3, COQ7, COQ8A, COX11, COX7A2L, CPNE4, CPS1, CRABP1, CRISP3, CRISPLD1, CRLS1, CRTAP, CRYZ, CSGALNACT1, CSRP1, CTC1, CTDSPL, CTH, CTSB, CTSC, CTSD, CTSK, CUL3, CUL4A, CWC27, CXADR, CXCL12, CXCL16, CXCR4, CXXC4, CXXC5, CYB5D1, CYCS, CYP1B1, CYP4F22, CYRIB, DALRD3, DBN1, DCAF11, DCAF12, DCPH1, DDC, DDIT3, DDIT4, DDX10, DDX21, DDX28, DDX43, DDX59, DDX60, DEF6, DENND1B, DEPTOR, DET1, DFFA, DGAT1, DGAT2, DHODH, DHRS7B, DICER1, DKK1, DLC1, DLST, DLX1, DLX2, DMAC1, DNAJA4, DNAJB6, DNAJC1, DNAJC12, DNAJC19, DNAJC7, DNMT3A, DNPH1, DOC2A, DOK4, DOK7, DPH5, DPYD, DRD1, DSCAM, DUSP11, DUSP2, DUSP4, DUSP5, DUT, DVL2, DVL3, DXO, DYM, DYNC2H1, DYNLL2, DYNLT3, E2F5, E2F6, EBPL, ECE2, ECI1, EDEM3, EDIL3, EDRF1, EEF1AKMT1, EFEMP1, EFL1, EFNA4, EFNA5, EFNB2, EFNB3, EGLN3, EGR3, EIF2AK1, EIF2AK4, EIF2S3, EIF3A, EIF3H, EIF4EBP1, EIF5, EIF5A, ELAPOR1, ELAVL2, ELF3, ELL3, ELOVL2, ELOVL5, ELP2, ELP3, ELP5, EML6, EMP2, ENDOD1, ENTREP1, EOMES, EPAS1, EPB41, EPB41L2, EPG5, EPHA4, EPHA6, EPS15L1, ERGIC1, ERICH1, ERP29, ESD, ESR1, ETHE1, ETNK2, ETV3, ETV6, EXOC2, EXOC4, EXOSC3, EXOSC5, EXOSC8, EXTL2, F12, FAM107B, FAM110C, FAM117B, FAM133A, FAM20C, FAM216A, FAN1, FANCE, FARP1, FARS2, FARSB, FAS, FASN, FAT1, FBXL17, FBXL20, FBXL3, FBXL4, FBXO22, FBXO33, FBXO6, FCMR, FDXR, FER, FGFR1OP2, FGFR2, FGFR4, FHL2, FIBCD1, FIBP, FIS1, FKBPL, FLCN, FLNB, FLT4, FMC1, FMN1, FN1, FNIP2, FOCAD, FOSL2, FRAT1, FRAT2, FREM2, FRK, FRMD4A, FSCN1, FSIP1, FTL, FUT9, FXR1, GABARAP, GABBR2, GALK1, GALNT12, GALNT16, GASK1B, GATD3, GATM, GBP1, GBP2, GDAP1, GDAP2, GEMIN2, GEMIN5, GFM2, GFRA1, GGT6, GHR, GID4, GIGYF2, GIN1, GIT2, GLMP, GLOD4, GMPS, GNAS, GNB4, GNMT, GNPDA1, GOLGA2, GOLGA8N, GOLM1, GON4L, GPATCH2, GPATCH2L, GPC4, GPC6, GPER1, GPR137B, GPR158, GPR161, GPR176, GPRIN3, GPX8, GRAMD2A, GREB1, GRHL2, GRHPR, GRK3, GRPEL2, GRSF1, GSTZ1, GTF2A2, GTF2H1, GTF2H4, GTSE1, GUCY1A2, H1-10, HACD1, HACD4, HAPSTR1, HAUS6, HBS1L, HCAR3, HDAC11, HDAC2, HDDC2, HDDC3, HECA, HENMT1, HEY1, HGD, HIC2, HIGD2A, HINT1, HINT3, HIPK2, HK2, HLA-DQB1, HLA-DRA, HMGCR, HMGN5, HNRNPA0, HNRNPA3, HOOK1, HOPX, HOXC6, HOXC9, HPGD, HSD17B8, HSPA2, HSPA9, HSPB8, HSPBAP1, HSPH1, HTRA2, HYCC2, IBA57, ID1, ID2, ID3, IDS, IER5, IFIT5, IFNL1, IFT25, IFT56, IFT74, IGDCC3, IGF1R, IGFBP2, IGFBP4, IGFBP5, IGSF1, IKBIP, IKZF2, IL15RA, IL20, IL24, IL27RA, IL4R, ILF3, IMMP2L, ING3, INHA, INHBB, INPP5J, INPP5K, INTS14, IPO5, IRAK1BP1, IREB2, IRS1, IRS4, IRX2, ISOC1, ISOC2, ISYNA1, ITGA2, ITGB1, ITGB7, ITPR1, IVD, JADE1, JAK1, JARID2, JMY, JPH1, KAT6B, KATNA1, KATNBL1, KCNAB2, KCNJ8, KCNK15, KCNK2, KCNK5, KCNK6, KCTD1, KCTD15, KCTD6, KDM1A, KDM2A, KDM4C, KHK, KIAA1586, KIF12, KIF16B, KIF5B, KIF9, KL, KLF10, KLF13, KLHDC7A, KLHL5, KLHL9, KMT5B, KRTCAP3, L1CAM, LACTB, LAGE3, LAMP1, LAMP2, LAMP3, LAMTOR2, LAMTOR3, LANCL2, LARP1B, LARS1, LATS2, LCOR, LDAH, LDLRAD4, LEF1, LIN7A, LIPA, LMBR1, LMO3, LONP1, LPGAT1, LRATD2, LRFN3, LRIG1, LRP2, LRPPRC, LRRC10B, LSM11, LSM2, LSM4, LTB, LTF, LYPD6B, LYRM4, LYRM7, LZTFL1, MACF1, MACIR, MACROH2A1, MAFB, MAGED2, MALRD1, MANEA, MAOA, MAP2, MAP2K5, MAP3K20, MAP3K7, MAP7, MAPK8, MAPKAPK3, MAPKAPK5, MAPRE2, MAPT, MARCHF6, MARF1, MARVELD3, MATK, MB21D2, MCEE, MCF2L, MCUR1, MDH2, MED10, MED11, MED12, MED13L, MED14, MED28, MED30, MEST, METAP1D, METTL26, METTL9, MEX3D, MFAP1, MFAP3L, MGLL, MGP, MIA2, MIB1, MICALL1, MKRN1, MLLT10, MMAB, MMACHC, MNAT1, MND1, MOB3B, MOCS2, MPHOSPH9, MPPED2, MPZL2, MPZL3, MR1, MREG, MROH1, MRPL12, MRPL13, MRPL14, MRPL16, MRPL21, MRPL23, MRPL30, MRPL39, MRPL42, MRPL44, MRPL46, MRPL54, MRPL57, MRPL9, MRPS10, MRPS16, MRPS18A, MRPS2, MRPS26, MRPS27, MRPS28, MRPS30, MRPS33, MRPS34, MRTO4, MSI2, MSMB, MTCL1, MTERF4, MTHFD2, MTO1, MTPAP, MTRES1, MTRFR, MUC5B, MUCL1, MX1, MYB, MYBL1, MYC, MYCBP2, MYEF2, MYLIP, MYO1B, MYRFL, NAA38, NAB2, NAGK, NASP, NAT14, NAV3, NBEA, NBPF1, NBPF20, NCOA1, NCOA2, NCOR1, NDP, NDRG1, NDUFAF1, NDUFAF2, NDUFB2, NEDD4L, NEIL2, NEK1, NEMP1, NEURL1B, NFAT5, NFATC2, NFKBIL1, NFYA, NGRN, NHERF1, NHP2, NHSL1, NIBAN2, NIFK, NIPA2, NKX2-1, NKX3-1, NLE1, NLN, NMNAT1, NMNAT3, NOA1, NOB1, NOD2, NOL7, NOP9, NPAS3, NPEPPS, NPL, NPM3, NPTXR, NPY1R, NPY5R, NR1H3, NR2F2, NR4A2, NRF1, NRIP1, NRK, NSA2, NSMCE1, NSUN4, NT5C, NT5DC1, NTN1, NUDCD2, NUDT13, NUDT16, NUDT2, NUDT3, NUP58, NUP88, NUPR1, OARD1, OAS1, OAS3, OAT, OBSL1, OCLN, OLFM1, ORC5, OSGEP, OSTF1, OXLD1, OXSM, P2RX5, P4HA1, P4HA2, PAG1, PALS1, PAM16, PAPOLA, PAPPA, PARD6B, PARP14, PARP8, PAWR, PAXIP1, PCBD2, PCBP1, PCBP2, PCDHB16, PCED1A, PCED1B, PCGF5, PCID2, PCK2, PCSK6, PCYOX1L, PDCD2, PDCD2L, PDCD6, PDE10A, PDE4D, PDE8A, PDE9A, PDGFRL, PDHB, PDLIM3, PDRG1, PDSS1, PDZK1, PEA15, PEX11A, PEX7, PFAS, PFKFB3, PGK1, PGLS, PGLYRP2, PGM5, PGR, PHB1, PHF3, PHLDA1, PHLDB2, PI15, PIGF, PIGL, PIGN, PIGX, PIP4K2A, PITX2, PKIB, PKIG, PKLR, PKNOX1, PLA2R1, PLAAT4, PLAU, PLBD1, PLEK2, PLEKHF1, PLEKHH2, PLEKHO1, PLEKHS1, PLK2, PLPP2, PLXDC2, PM20D2, PMAIP1, PMEPA1, PMP22, PMS1, PNISR, PNMA1, POLR1B, POLR1C, POLR1E, POLR1H, POLR2D, POLR2E, POLR2H, POLR3C, POLR3G, PPCDC, PPFIBP1, PPFIBP2, PPIP5K1, PPM1A, PPM1E, PPM1J, PPP1R14B, PPP1R2, PPP1R3B, PPP1R3C, PPP1R3D, PPP4R3B, PRB1, PRDM4, PRELID1, PRKAG2, PRKCA, PRKCE, PRKX, PRMT2, PROCR, PROSER1, PROSER2, PRPF38A, PRPSAP2, PRR3, PRRC1, PSD3, PSIP1, PSMB8, PSMB9, PSMD9, PSPH, PSTK, PTBP1, PTCD2, PTCD3, PTGER3, PTGFRN, PTGR1, PTP4A1, PTPN14, PTPN21, PTPRJ, PTPRO, PTPRS, PUM3, PVALB, PYCARD, PYROXD2, QKI, QPCT, QSOX1, QTGAL, RAB11A, RAB12, RAB18, RAB22A, RAB2A, RAB31, RAB6B, RAD50, RAD51, RAD52, RAI2, RALGPS2, RAMP1, RAPGEF4, RAPH1, RARA, RASD1, RASEF, RASGRP1, RASSF5, RB1CC1, RBBP4, RBBP8, RBIS, RBL2, RBM15, RBM24, RBM48, RBM8A, RCAN1, RCBTB1, RCL1, RCN2, RDH11, RDX, REC8, RECQL5, REEP6, REL, RERG, RESF1, REXO1, RFX5, RGMB, RGS16, RHBDD1, RHBDF1, RHEB, RHEBL1, RHNO1, RHOBTB3, RHOD, RHOQ, RICTOR, RIDA, RIF1, RIMKLB, RIMS4, RIOK1, RLIM, RMND1, RMND5A, RNASE4, RND3, RNF125, RNF13, RNF144B, RNF145, RNF24, RNF44, RNMT, ROBO1, ROCK1, ROR1, RPAIN, RPAP1, RPH3AL, RPL10A, RPL22, RPL26L1, RPL31, RPL35A, RPP40, RPRD1A, RPRM, RPS15A, RPS21, RPS29, RPS6, RPUSD4, RRAGB, RSL24D1, RTF1, RTN4IP1, RUFY1, RUNX1T1, S100A10, S100A4, SACK1A, SAMD4A, SAP18, SAT2, SATB1, SBNO1, SCAI, SCAND3, SCARA3, SCCPDH, SCIN, SCML1, SCUBE2, SEC11A, SEC63, SECISBP2, SELENOH, SEMA6D, SENP3, SENP6, SENP8, SEPHS1, SEPTIN10, SERPINA1, SERPINA3, SERPINA5, SESN2, SETMAR, SFMBT2, SFN, SFXN2, SFXN3, SGCB, SGK1, SGMS1, SGPL1, SGPP1, SH3BGR, SH3BGRL, SHFL, SHMT2, SIAH1, SIAH2, SIK1, SIKE1, SIN3A, SINHCAF, SIRT5, SKP2, SLC16A14, SLC16A7, SLC19A2, SLC1A1, SLC1A4, SLC22A4, SLC25A15, SLC25A38, SLC26A2, SLC27A2, SLC27A5, SLC27A6, SLC29A3, SLC2A1, SLC31A2, SLC35D2, SLC35F2, SLC39A4, SLC39A6, SLC3A2, SLC43A1, SLC48A1, SLC4A11, SLC4A8, SLC5A6, SLC66A3, SLC6A6, SLC6A8, SLC7A11, SLC7A2, SLC7A5, SLC9A1, SLC9A6, SLC9A7, SLIT2, SLITRK4, SLITRK6, SMAD2, SMAD5, SMAD7, SMAD9, SMARCC1, SMC4, SMC5, SMIM13, SMIM20, SMIM30, SMIM5, SMOC2, SMPDL3A, SMPDL3B, SNAPC1, SNCA, SNCG, SNF8, SNN, SNTB2, SNX24, SNX25, SNX5, SOAT2, SORBS1, SORBS3, SORD, SOWAHC, SOX3, SOX4, SOX9, SPAG7, SPATS2L, SPG21, SPIRE2, SPR, SQSTM1, SRARP, SREBF2, SREK1, SRGAP2, SRI, SRSF10, SSBP1, SSC5D, SSR1, SSX2IP, ST3GAL1, ST3GAL5, STAG2, STAU2, STC2, STEAP3, STK17A, STOM, STOML2, STON1, STRBP, STRIP2, STX8, STXBP1, STXBP5, SUGT1, SULF1, SULT1A2, SULT2B1, SUPV3L1, SUSD3, SUSD4, SYCE2, SYCP2, SYNE1, SYNGR1, SYNGR3, SYT12, SYTL2, SYTL4, SYTL5, TAP2, TARS1, TBC1D16, TBC1D2, TBC1D7, TBPL1, TCAIM, TCF12, TCF7L1, TDO2, TDP2, TDRD7, TEAD2, TENT5A, TES, TET1, TET2, TFAP2B, TFAP2C, TFB2M, TFF1, TFF2, TFF3, TFPI, TGDS, TGIF1, TGIF2, THAP1, THG1L, THNSL1, THOC6, THRB, THRSP, THSD4, THYN1, TIAM1, TIMM13, TIMM44, TIMM8B, TINCR, TIPARP, TIPE1, TKT, TLE4, TLNRD1, TLR2, TM2D1, TMA16, TMC5, TMCO6, TMEM107, TMEM120A, TMEM123, TMEM14A, TMEM231, TMEM256, TMEM259, TMEM260, TMEM45A, TMEM45B, TMEM9, TMOD2, TMPRSS2, TMPRSS3, TMT1A, TMT1B, TMTC2, TNFAIP8, TNFRSF11B, TNFSF10, TNKS, TNRC18, TNS3, TOMM20, TOMM5, TOP1MT, TPBG, TPD52, TPD52L1, TPM2, TRAF5, TRAPPC2L, TRAPPC5, TRERF1, TRIB3, TRIM33, TRMT11, TRNT1, TRPC6, TSEN54, TSFM, TSKU, TSLIG2, TSLIG3B, TSPAN12, TSPAN6, TSPYL5, TSR1, TTC19, TTC23, TTC39A, TTL, TUBA1A, TUBE1, TUBG2, TUFT1, TXNDC17, TXNRD1, TYW3, U2SURP, UACA, UBAC2, UBE2D2, UBE2F, UBE2H, UBE2I, UBE2Q2, UBE2T, UBE3A, UBE3B, UBXN1, UBXN8, UFSP2, UGT2B15, UNC5B, UPF3A, UQCC6, USP13, USP22, USP3, USP31, VARS1, VIPR1, VIRMA, VKORC1L1, VLDLR, VPS13B, VTCN1, VTI1B, VXN, WARS2, WDR35, WDR4, WDR41, WDR54, WDR5B, WIPF1, WIPF3, WIPI1, WLS, WRNIP1, WSB2, WWP1, XPOT, XPR1, YAP1, YARS1, YBX1, YIPF5, YWHAH, ZBED3, ZBED8, ZBTB10, ZBTB2, ZBTB24, ZBTB44, ZC3H8, ZC3HAV1, ZCCHC24, ZCCHC7, ZCCHC9, ZFAND1, ZFP62, ZFP69B, ZFTRAF1, ZHX1, ZHX2, ZMAT4, ZMYM4, ZNF106, ZNF182, ZNF184, ZNF224, ZNF257, ZNF277, ZNF33A, ZNF43, ZNF496, ZNF511, ZNF512, ZNF516, ZNF544, ZNF608, ZNF618, ZNF630, ZNF682, ZNF691, ZNF703, ZNF704, ZNF706, ZNF711, ZNF740, ZNF770, ZNF786, ZNF84, ZNFX1, ZNRF1, ZNRF2, ZRANB3, ZSCAN2, ZXDC

Column: 12885_2020_6529_MOESM3_ESM.xlsx-7_CTNNB1_RELATIONS-From_Molecule_s; 12885_2020_6529_MOESM3_ESM.xlsx-7_CTNNB1_RELATIONS-To_Molecule_s
Genes (29): AHR, CD44, COL27A1, CTNNB1, CXCL2, CXCL8, FEN1, FN1, GJA1, HTATIP2, IFIT1, IFITM1, IGFBP2, KRT7, LAMC2, MMP1, MMP16, PCNA, PIK3R1, PLAUR, PLK1, PTGS2, SDC2, SERPINA1, SGK1, SOX9, SQSTM1, ZEB1, ZIC5

Column: 12885_2020_6529_MOESM3_ESM.xlsx-8_FGF2_RELATIONS-From_Molecule_s; 12885_2020_6529_MOESM3_ESM.xlsx-8_FGF2_RELATIONS-To_Molecule_s
Genes (24): ADM, CDC25A, CDK2, CSF1, CXCL2, DUSP6, ETV4, FBN1, FGF2, FN1, GJA1, IGFBP2, LOX, MMP1, PCNA, PLAT, PLAUR, PRKCD, PTGS2, SDC2, SOX9, SPRY4, SQSTM1, ZEB1

Column: 12885_2020_6529_MOESM3_ESM.xlsx-9_TNF_RELATIONS-From_Molecule_s; 12885_2020_6529_MOESM3_ESM.xlsx-9_TNF_RELATIONS-To_Molecule_s
Genes (79): ABCC3, ACKR3, ADM, B2M, C3, CARD6, CASP10, CASP4, CASP8, CD44, CDK2, COL27A1, CSF1, CXCL2, CXCL8, DUSP5, DUSP6, ETS2, FBXO32, FN1, FNBP1, FOSL2, GBP3, GBP4, GEM, GJA1, HDAC9, HLA-A, HLA-B, HLA-E, IER3, IFIT3, IFITM1, IFNGR2, IGFBP2, IKBKE, IL32, IRAK2, IRF1, KIF20A, LAMB3, LCN2, LDLR, LOX, MMP1, MMP16, NCF2, NFKBIE, OAS2, OASL, OPTN, OSMR, PCNA, PIK3C2B, PKMYT1, PLAT, PLAUR, PRKCD, PSMB8, PTGES, PTGS2, RGCC, RIGI, RRM2, SAMD9, SDC2, SGK1, SH3TC2, SLC22A4, SOX9, SQSTM1, TAP1, TAPBP, TLR2, TNF, TNFAIP2, TNFAIP3, TSC22D3, TXNRD1
